Paper: PMC6838392 (part 1 of 2)
Gene lists read by software from the paper's tables and supplementary files (Rummagene). Names were converted to human gene symbols, whatever the organism studied; row order is not kept.

Column: mmc2.xlsx-Table_S4-Table_S4_Hallmarks_of_cancer_gene_sets_from_Kiefer_et_al_2017
Caption: Supplementary material 2
Genes (1004): PGLYRP4 CNPY3 THBS1 NFKB1 PTPN2 HLA-DMB BTRC CD6 PSMB3 IKBKB SRPK2 CAPZA2 FOS APP NOS2 SLC25A6 FOXP3 IL1RAP TAB1 PSMB5 RNASEL TRIM32 ICAM1 VIP IFNAR2 POU2AF1 SEMA3C POLR3G SP100 ACOD1 RFX1 CYFIP1 PSMA5 EZR HLA-DRB5 LST1 MYB PSME1 KIR3DL2 DEFB103A ITGAM MS4A2 FAU ADAM15 IL18 GZMA CD34 POLR3F PDCD1 CEACAM1 COL3A1 TAB2 PSMD7 IK MAPK9 IFNA21 MYO10 CD58 MX1 CTSL SUMO1 FCER1G KLRC1 HLA-DRB1 SP2 IFIT3 MUL1 DEFB4A PRKRA SNCA NLRC5 CRHR1 TICAM2 PPP3CB PTGER4 TGFB2 WIPF3 GAB2 CCL18 CD14 S100A14 IL7R ETS1 SMAD6 TRIM14 CLEC2B PTPRJ MASP1 TRAF3 NCR1 PROS1 ADAMDEC1 ACKR2 CCL5 PTK2 CHIA UBC SH2D1A OSCAR IFNA14 FCN1 CAV1 CYBB CEBPB PLSCR1 CD1E PPP3CA H2BC12L STAP1 LGMN SEMG1 SCARB1 ACTR3 SLC11A1 PSMA4 UNC13D CASP8 MNX1 ITGB2 IFI35 ISG15 FCER1A ANXA3 ELMO2 CFHR5 DUSP3 PPP3R1 SOS1 IRAK2 UBE2V1 WASF2 IFNGR1 LCP2 CAPZA1 GFI1 SAA1 DPP8 SPPL3 WNT5A PSMD9 MRGPRX2 NRAS KLRC2 PRELID1 TRIL MARCO ARPC3 CD83 TRIM15 RAF1 SKAP1 ZAP70 CD24 BRK1 COL1A2 DAPK1 ANG CDC42 CYP27B1 COLEC11 CD44 PAX5 CLNK RSAD2 FADD ULBP3 ACTB ICAM3 CTLA4 CLEC2A CLEC5A HLA-DRB4 AQP4 IGL IL16 PHB1 GBP2 CD84 NFATC1 PIK3CB STX7 TUBB4B COLEC12 TNFSF11 IL27RA ICAM5 CTSG PSMA3 SLAMF1 IL27 LILRB1 IFNA5 KIR2DL1 MICA ERAP1 PNP CYP11B1 CLEC7A LYN CTSW PGLYRP3 IFNK CST7 LAX1 ICAM4 CD40 AIM2 AIRE PIK3CG XIAP BST1 C1S SFTPD DNAJA3 CRIP1 IL15 YTHDF2 IL4R PSMB9 PUM2 PSMA8 MAP2K7 C4BPA PIGR IL4 HSP90AB1 ABL1 UBE2D2 ZFPM1 IRF2 PSMB10 IRF5 SERINC5 PLCG1 FLOT1 TRIM27 EXOSC9 BST2 DAPK3 IFNA4 WDFY1 USP18 IFNG CCL22 PSMC3 FFAR2 NCR3 LY75 MNDA OPRD1 WIPF1 C8B TLR1 BAIAP2 DEFB1 KLRD1 IFIT2 TRB LEP FCGR1A HLA-G CR2 CLEC4A NOD2 PSMA1 JAK2 KIT STING1 CD81 CHIT1 RAG1 CX3CL1 INS CCL4 C8G FYB1 TRIM21 PGC HLA-DPA1 AQP9 NCF4 IL21 PSME3 TRIM8 XCL1 PSMC1 SIGLEC7 PSMD14 CCR5 MAP2K4 MEFV LY96 PRKCQ IFNAR1 NR1D1 DHX58 OASL ITGAL PSMD8 IGSF6 CADM1 AMBP MAP3K1 SECTM1 NOTCH1 CTSS PUM1 IL36RN IFI30 IFNA2 IL12RB1 SMAD3 MS4A1 CTSH PAK1 LAT2 C1QB CCL19 PTX3 C1QBP TRIM5 POU2F2 TIRAP HRAS RAET1E PDPK1 IL18R1 IFITM3 CD1A UBE2K STX4 SHC1 CCL27 LY9 LCK LBP CCR6 SHMT2 PLA2G6 CYBA HCST ZEB1 HLA-C MAPK1 PAK2 IL2RG CD86 EBI3 HLA-DQA1 GBF1 LPXN PSMB4 TLR5 PIK3R2 CCL25 NUB1 PML TRIM11 PLPP4 FCN3 KRT1 TANK CD1D C3 MADCAM1 RGS1 C3AR1 PIK3R4 CCR2 MICB ADM IFNA10 DEFA3 CCR1 SIRPB1 IKBKG IL18RAP SH2D1B CFP TGFB3 FYN CD200 IRF1 PTAFR PSME4 CYFIP2 CD160 VIPR1 S100A13 HCK MAP2K6 SYNCRIP IL6R NECTIN1 TRIM62 CLEC4E BCAR1 CD276 ACTR2 NFATC2 NCKIPSD PSMD2 PIK3R6 CTSC TRIM68 IGLL1 PSMC6 SNAP23 STXBP3 TEC IL12B IFNA16 HAMP NLRP2B CGAS CD209 CRTAM TNFAIP3 PRKACG IGH SPINK5 KIR2DS1 RPS19 TRPM4 C6 IRF6 TLR2 TAB3 IL37 CUL1 C1QA PSMB2 CFB TRAF2 PSMC2 TLR8 TNF TYK2 NCK1 MR1 TAPBP SAMHD1 CNR2 KIR3DL1 SRC HLA-A COL1A1 APOBEC3F APOA2 IFI16 COLEC10 PIK3C3 SLC26A6 OAS3 NCR2 RBCK1 LGALS9 NCKAP1 MYO1C TREML4 C4BPB SOCS1 MAP4K2 CCL20 ARPC4 IFNL1 VAMP8 AIF1 BMP6 ATP6V0A2 PTEN CD3E SIN3A SOCS3 APOBEC3A PSMD13 GAPDH CFHR1 CD226 TNFRSF14 LTB4R BIRC2 CYSLTR2 F2RL1 SIGLEC9 H2BC12 EOMES PVR TRA TRIM22 CFD CCL23 BCL6 LAMP1 TRAF6 PSMC5 ICOS PDCD1LG2 SARM1 IL2RA PARP9 TRIM25 ARPC5 IRF7 CD33 SIRT1 UBA52 DEFB127 IL2 TNFAIP1 POLR3C FCGR3B CD8A KIR2DL3 NFKBIA CRIPTO UBB H2BC21 FGA F12 NCF2 PIK3CD IFNA17 RPS6KA5 ELMO1 VAV2 CHGA CD7 CD244 CNIH1 ARPC1A TRAT1 RIPK1 POLR3B BPIFA1 IP6K2 CSK RELB BCL10 DEFA6 STXBP2 IL1R1 PYDC1 HLA-DQA2 CR1 KLK7 NFIL3 CD40LG IFITM2 CLEC2D IRAK3 SIGLEC14 FCN2 HLA-DRB3 LCP1 MAPK3 NR1H2 LYST PAK3 ACKR4 CFI MYD88 TREML2 HLA-DRA RPS27A POLR3A POLR3D SEC14L1 JAML CD300LB SRPK1 BPIFB3 PRKACB IGF1R C1QC CD247 CORO1A IFIH1 CCR4 CLU NOD1 IL7 TREM1 ACTG1 GCSAM AP1G1 COL17A1 MYH2 SLPI PSMD3 RNF31 TRIM26 MX2 VAMP7 CXADR EGR1 ULBP1 CD79B APOBEC3G LILRA1 NFKBIL1 CD300E NCF1 CALCA RIPK2 CHUK PSMD11 FCGR2B KIR2DL4 ARRB2 PTPRC CTSB DAB2IP VAV3 IRF3 BLK STAT1 LILRB2 HAVCR2 HLA-B CLEC6A UNC93B1 BTN3A2 SEMA7A PSMB7 S100A12 GEM OPRK1 TRIM13 EP300 UBE2N RIGI PRKCH RELA RPL13A EPRS1 TLR3 TCF7 IL18BP RAET1G FCGR2A GZMB RASGRP1 PRKD2 TRIM35 DMBT1 CD3G CD19 MALT1 LAT PPARG ADAR UBE2D3 TBK1 IL6ST CD4 ABI1 CAMK2B PGLYRP2 VAV1 PAG1 IL1RN APOA4 IL36B BMPR1A CALCOCO2 ARPC2 C7 CUEDC2 IRF9 BCL2 CST9 HSPA1B IFI27 PHPT1 SPN MASP2 SIGLEC16 PRKACA PRKCE NFATC3 SYK PSMD6 S100A7 PTPN22 FZD5 TNFRSF4 TCIM SKP1 NR1H4 TNIP3 HRH2 CD8B SEMG2 CD96 TYROBP RARA OAS1 DDX3X PSME2 ARPC1B FCGR3A TXK PSMD10 CD300C LY86 CAMP CAMK2D CRK XAF1 DOCK1 HSP90B1 HSP90AA1 COL2A1 APOA1 HFE SERPINB9 NCR3LG1 LAIR2 IGLL5 IKBKE PIK3CA HLA-F PSMC4 IL17A C5AR1 SLAMF7 FES IFIT1 TCF12 TGFB1 IRAK1 LAIR1 GRB2 SERPING1 KYNU HSPD1 ITGAD ITGB1 HSPA1A SEMA4D CLC DEFA4 CD22 CCL2 KLRB1 GPR183 C9 H2BC11 PYCARD C5AR2 CD79A CLEC4C CCL21 PSMA6 NCOR2 PLD2 FBXW11 BPIFB1 IL10RB JAG1 CD55 MBL2 PSMB1 TKFC NR1H3 YES1 DEFA1 PDE4B CCL26 TFRC PGLYRP1 PLEKHA1 CD300LG JCHAIN APLN CLEC4D RNF135 HRG TRIM34 TLR4 SERPINB4 SBNO2 CD300A CD38 RNASE7 TLR7 TSPAN6 BTN3A3 IRAK4 KIR3DS1 MAVS NCAM1 PLA2G1B SELL ZC3HAV1 CD300LF GCH1 TLR9 BTK OAS2 PIK3R1 HLA-E RAC1 CD274 GPI CXCL12 IFITM1 CARD11 CD27 ST6GAL1 MID2 C5 CXCL16 UBD STOML2 KLK3 TREM2 CCR9 GPLD1 CD200R1 BTN3A1 CDC37 CARD9 FGR ERBIN APCS SNX4 RGCC UBE2D1 IRF4 KLK5 IFI6 CREBBP SLA2 IFNGR2 FCGR2C STAT2 A2M JAK1 PSMD12 MAPK8 CTSK CHST4 ITK VCAM1 CD59 CD1B CD36 SPPL2A TLR6 WASL PSMD5 CAMK2G IL6 PSMB11 IFNA6 PIAS1 WAS DEFA5 KIR2DS5 IFNB1 MT2A HLA-DQB1 TRIM31 INPP5D KIR2DS4 CFH BLNK IL23R TGFBR3 CXCL13 S1PR4 S100B IRF8 C2 CD164 KCNN4 C4A ELP1 XBP1 PTGDR2 IL32 TRIM6 GRAP2 SERINC3 LTF CD28 PTPN6 TNFSF13 PTPN1 BIRC3 IL36A CACTIN GNL1 KLRF2 GBP1 RNASE3 CERT1 SUSD4 TNFRSF11A KRAS CCR8 ICAM2 USP17L2 APOL1 PDE4D CEACAM8 PSMA7 CD300LD MID1 CCL3 SLAMF6 CAMK2A CYLD PLCG2 KLRK1 AGER TICAM1 RFTN1 IL1R2 CIITA IL10 HMGB1 PKHD1L1 NCKAP1L PTPN11 RPL39 IL23A IL19 GPR65 NECTIN2 TLR10 IL12A KLRF1 FGB SPG21 PSMB6 IFNA8 LIMK1 B2M CCL24 ZP3 PXDN HLA-DPB1 PSMB8 JUN CD46 ZP4 CRISP3 CMKLR1 FCAR TENM1 IFNA1 AZU1 TUBB ITGA4 TREML1 TRIM38 ANKRD17 ISG20 MBP SPPL2B ULBP2 PSMD1 NPY ITCH HLA-DQB2 VAMP2 PSMA2 CD80 SELENOS C1R DEFB118 IL33R KIR2DL2 GPSM3 TRIM28 MAPK10 IL1B CD3D ANXA1 ITGB7 GTPBP1 WIPF2 PSMF1 PSMD4 PRKCD DDX60 FKBP1A VTN MAP3K7 BAX SIGLEC15 OTULIN CALM1 CD1C C4B C8A IL17B DENND1B KIR2DS2 TAC1 IFNA7

Column: mmc2.xlsx-Table_S4-Unnamed_1
Caption: Supplementary material 2
Genes (1822): BZW2 CD63 SERBP1 ODAD3 RAB25 PLA2G3 CCL4 OCLN NEDD4 PI4KA TAGLN2 TIMM10B PLXNB1 ARPC2 PDXDC1 PCDHB4 GOLGA3 BTG2 FZD7 BMPR2 NUMB F2 NIBAN2 CCL7 CEP83 STARD13 GJA5 RADIL DSP OPHN1 DMP1 PECAM1 ACVR1B PLCG1 ZAN NT5E APOE ARHGAP6 TMEM18 POU4F1 PRKCA NLGN4Y TBC1D30 MCAM ITGAV SCARB1 EGR3 NUDC CDH10 FAT2 ARPIN ICAM2 ARVCF MMP1 EOMES MAPRE1 IFT81 CCL8 SERPINF2 CADM1 FGA PKP3 PROC VIL1 HOXB9 SNCA WT1 NFATC2 MMP12 CXCR2 PARVB RIMS1 CST3 SLAMF6 GBF1 PPFIA2 ADGRE1 MMP13 F11R STAT5A CD58 BDNF MERTK CCAR1 CCN1 DSC2 NTM STRIP2 GRB2 MAP3K7 DAB2 EDNRB COL9A2 DRC1 ABCF3 FYN AIMP1 RIPK1 S100A12 PIK3CA ENTPD1 MIA3 FN1 ELMO2 CDH8 CSF1R PAK6 HMGB1 CCL25 TBCCD1 ROR2 MAPK3 SPHK1 ZC3H12A MAPKAP1 HYAL1 AOC3 HBB DNAI2 CDKN2A HDAC9 COL15A1 TNFRSF11A COL12A1 PAK4 MUC1 EPCAM PPP3CB SHH APP NCAN KRAS CXCL2 MET NOTCH3 PKN3 TREML2 ENPP2 TRIM25 OMG KIF14 IL6R CDK1 BMP4 CD209 MAP4 PYCARD CXCL16 GPC6 NUP93 EBI3 NID1 ACTB OTX2 RCC2 RHBDF1 MPZL2 AHSA1 CCL2 SGCE CAV1 FGFRL1 SPTB SEMA3A ARFIP1 ECM2 PARD6A PDCD1 DSG1 F2R L1CAM ITGB3BP PALS1 DOCK4 CEP131 PPFIA1 SH3BGRL3 ARSB TFRC PKM PARP9 PHLDB1 KRT18 PCDHB2 CHADL EDN3 CEP250 PRKD1 NINJ2 GORASP1 ENAH PLXNB2 BZW1 RAMP2 MYO18A DNAH1 CAPNS1 RAB23 SPATA13 AGR2 CIB1 NME8 CD48 PCDHA4 MMP2 FAM161A PAK3 LINGO1 CREB1 TRAF6 CLDN10 HNRNPK PTPRK MYLK B4GALNT2 BTN3A1 PDGFA WHAMM ADAMTS12 CEP162 TIGIT GSK3B CCR8 SPTBN5 PPFIBP1 HTT FLT1 SERPINE2 MAGI1 PPP1R9B COL8A1 CDH12 USO1 MB21D2 DZIP1 ACAN SND1 EPB41L4B ALKAL2 MFAP4 COL14A1 CERCAM PCM1 COL9A1 CCR2 SIT1 ENO1 HSPH1 NTN3 PCBP1 RAB10 EPN2 LAD1 MICB MAEA ALS2 CYFIP1 TLN1 ITGAL KIF9 FAM110C RTN4RL1 USP9X UBAP2 ITGA9 CUL3 ITGB4 SETX A2M AVL9 KIAA0586 NTN4 CXCL5 NID2 DNER SHTN1 EPS15 CDC42 CD1D DBNL PHLDB2 FMNL3 LRRFIP1 MYL9 RASA1 FERMT1 GRHL2 PTPRJ MATN3 ANXA2 GBP1 C5 SAXO1 CD6 RARA TGFBI RHOD C2CD3 STXBP6 CARD11 PDLIM1 BCAR1 DOCK5 FBN2 ARHGEF39 THEMIS2 BRK1 ADAMTS13 CCL28 SFN PLEKHA1 CTSK PIK3R1 MELTF CATIP TMEM138 MFAP2 CPNE6 CDH6 DTNBP1 DPP4 DDR2 FES TWF1 ITGAE CEP135 CDC42BPB VASN SPAG16 ARHGEF4 PAG1 COL19A1 RAP2B MATN1 PKD1 KIRREL2 SNAI2 RAB29 TTR IL27 CD1C NF2 NEXN ME2 PKP4 SLC3A2 RHOH CFAP263 PCDHA6 APOD PLCB3 COL7A1 HDAC7 RPS19 SLAMF7 LOX SPOCK1 IFNG HSP90AB1 KRT14 CPNE9 NLGN2 NANOS1 ATP1B3 SGK1 PDGFB FASN FGF7 PRSS3 CDC42EP4 ITGB6 COL3A1 PLK5 ASAP1 ATXN10 EGFR COL1A1 ADAM17 DLC1 CHST10 FLNB SPTBN1 FERMT2 GJA4 SLC7A5 GSN RAB1A SLC7A9 CD177 DIAPH3 CCL23 PROS1 COL13A1 S100A11 DNAJB1 CD47 PTPN22 CGN UNC5C UBB FLCN PCDHA5 ENPEP TFE3 CNTN2 IGF2 SRGAP2C HPN ALKAL1 CXCL13 CXCL9 SPTBN4 HLA-DRB4 KLC2 SPINK5 PXN TNR ALOX12 EHD1 PRDX1 NR4A3 SNX10 DLG1 PAK5 VEGFA BGN ACVRL1 GPC1 NME2 HLA-DRB5 LAMB1 PFN1 PLPP3 HAS2 CNTN1 SYT2 SGK3 CLDN1 MMP16 RPL15 KNG1 ICOSLG GP5 FGB BRAT1 ITGA7 JAG2 LEP CAMK4 ANXA1 CXCL11 PLIN3 RSL1D1 PAFAH1B1 ADD1 ID1 IGF1 RUFY3 TGFB2 TWF2 CEMIP2 SLIT2 CIMAP2 PTPRM IFNA2 TRIM32 ADAMTS18 LASP1 GDNF GJC1 FGG CDC42EP1 CHMP4B LCK TMEM237 PARVA OPCML PAX2 INSL3 PPL PKD1L1 OLA1 SNAI1 HAS1 PAQR3 SCG2 LAMC1 PRR5 ADAMTS5 ZC3H15 CSTA ANGPT1 LDHA FOXA2 SPN CUL7 PFKP MPRIP TMEM102 IL6ST DDX3X PCDHA11 COL11A2 GJB1 AZGP1 GCNT1 CXCL8 ATP2A2 HRAS LY6D FRMPD2 SRGAP2 FKBP1A DOCK8 CLASP2 CD274 SLURP1 LILRB2 PTEN CLDN5 RARRES2 HLA-DPA1 CASP8 ZFYVE27 S1PR1 TBC1D10A TIAM1 CASK JAG1 PLEKHA7 HLA-DQA2 CCS ELANE HOXD3 PTPRT DNAAF11 SPG7 SRCIN1 GJD3 NECTIN3 CEP97 CD55 CD93 SIRPG PDCD1LG2 RAN HSPA1A WRAP73 ETS1 INPP5D TRIP6 DLL1 PACSIN2 ADCYAP1 CD46 RAC2 DAPK2 NCK2 ABCC4 CD3D CCR1 SMAD6 CD244 NOX1 PTPN11 ITGA2B FLNA ZNF268 MSN TRO ITGA3 CRIPTO BGLAP MRE11 TRPV4 LIMA1 EVPL LAMB2 PRKAR1A CD8A MPP7 MYADM HSPB1 NOTCH1 GP1BA SEMA3F EMCN PRMT1 ERBIN IRAK4 ADGRB1 CPNE5 GLI1 NEFH LAMB3 UTRN ITGA11 IST1 AHNAK PPP2CA NTRK1 CLIC1 LYN CXCL14 SPP1 CAPZA1 SLIT1 CPLANE1 DDX6 PARK7 LEF1 ADGRL3 IFT43 KDR CAMSAP1 PRSS1 WASF2 ATP1B1 CORO1A JUP DCX LTBP2 AAMP TMPO PROM2 CD34 NTF3 KLRK1 LGALS3 SMAD7 LST1 CARMIL1 LRRC59 PCDHA10 CTRB1 DNAAF1 PAK1 BCL11A RPGR MYO6 CEP41 CDSN ITGA4 PATJ S100B SEMA3B CD36 PCDHB16 KLF4 APOA1 STAT1 CCR6 LAMC3 CD8B ANGPTL3 PRKG1 PALM PLEC TLN2 CTTN CD74 RANGAP1 S100A7 TTBK2 RICTOR ABI3 ITK ULK1 HLA-G CD7 IGFBP2 CAMSAP3 CEP89 PPIA ZRANB1 SORBS1 MMRN1 PKP2 SNAP29 SLC12A5 UNC5D CD96 WASHC1 HMGB2 BAIAP2 ROBO1 IL1B ODAD1 CHL1 TGFBR1 MYB PNN RHOG ATOH8 NCKAP1 NCKAP1L HGF KLK7 CPNE3 COL17A1 CNTN6 CCL22 CSF1 NOS3 STK26 FZD4 DNAH5 CCNO PLEKHA2 PPARA RPS26 SORL1 SORBS3 CD4 CYTH1 COL5A2 FCER1G FGF18 ABL1 HAVCR2 NPHS1 PPP1R12A TNXB S100A10 XBP1 TBX5 DOCK10 SIRPA SYT17 GOLPH3 SLC16A1 WDR35 TMOD3 CAPZB ZG16B MIP GIPC1 EXOC8 C1QBP SPTBN2 ARHGEF16 FLRT3 ITGB3 APBB1 LGR6 LGI1 LPXN TPBG RREB1 STMN2 LGALS9 OCRL CTSL SLIT3 SASH1 GP9 JAML ATXN3 PTP4A3 ESYT2 GPER1 ULK4 CCDC40 SIAH1 RDX DHX29 HLA-E CD300A CD28 CXCL6 RASAL1 KIFC3 FGD1 CTSV NEK1 MYOC CDC42EP5 LTK RHOB SYK ATP2C1 IFT74 NR4A1 BAIAP2L1 SMURF1 CDH4 SLC9A6 PPP1R13L TJP1 PROX1 ABLIM3 SPTA1 CARMIL2 GJB2 PROCR CIP2A LOXL2 PLPP1 FMNL2 ABI2 VTN RPS6KA5 VWF PARVG SRPX2 ITGA6 CYTIP CDH7 PTK7 RYK CADM2 LRRK2 MATN4 S100A2 ROBO4 POPDC1 RIMS2 HLA-DQA1 NR4A2 ITGB1 ITGBL1 SLC7A11 MYL12A CMKLR1 POSTN DNAAF5 PARD6G APC GNE ZC3HAV1 EMD CPNE1 ARGLU1 EPHB1 TTC8 PCDHB15 SOD1 PRKD2 CNN3 PIEZO1 DGCR6 TNFSF14 NDRG1 PIK3R2 BAG5 ENG NRP1 TNFSF12 CAST COL6A1 TUBB3 ATP1B2 CLC SRC NGF NOP56 STRN CCL20 CRMP1 SWAP70 NDNF COL8A2 CXADR RAP2A SNX9 ARRB2 EMP2 DDOST RTN4RL2 ADGRE2 BMPER AMBP TNIK VAV1 TAPT1 CDK5 CDH18 APOA4 HLA-DQB2 BMP2 PDCD6 B4GALT7 ARHGEF7 DCN CAMK1 KIF5B CD24 PRKCQ VEGFD CDH16 PFN2 TJP2 LARP1 ZNF580 COL10A1 RAB17 CLEC7A GRAP2 LIM2 CRKL ALOX15 HFE CDC42BPA EFHD2 TNFSF18 FGF4 RET DPYSL5 RPL23A PIBF1 COL5A3 PRKCI GAS6 ROBO2 COL4A3 SNX2 PDE3B PTPRU ACTN4 PTPN1 ARHGEF1 PPIL2 CALD1 ERBB4 TRAF2 SKIL DGKZ H3C1 VAPA VEGFC CCL5 SZT2 MRTFB CDH11 PPM1F EIF4G1 TLL2 APBA1 ADGRV1 GFI1 ALCAM PCDHA2 VCL ICAM4 RAPGEF1 IFT27 SERPINE1 CDH9 DZIP1L JAK2 MTSS1 FBLIM1 CTPS1 AVIL EPS8L1 RPL29 DNAAF4 CYFIP2 UNC45A ALDOA WNT5A CXCR4 FBLN1 KRT5 DAG1 ITGAM FLOT2 FGFR4 PCDHA1 MYO1B MAG ZP4 CHD7 CCR5 FSHB EIF2S3 TREM1 KIF24 AKT1 HLA-DRA PDGFRB PCDHB5 VEGFB SRF DNAAF3 GTPBP4 FEZ1 EPHA3 ATIC ADRA2A LCP1 FGF16 CCT8 COL9A3 TMEFF2 CD72 MKS1 COL6A3 GPM6A EFNB1 ARHGAP18 TSC1 TENM2 ERC1 TTC17 TMEM107 THBS1 BMP1 IDH1 GOLGA2 EHD3 TEK NLGN1 PSEN1 P2RY12 PPME1 ITSN2 NPHP4 HABP2 BSG PDPK1 P2RX7 CD9 TES JAM3 BAMBI RND3 FREM3 ADAM8 ARFIP2 PLXNB3 TNFRSF14 PDGFRA CRK PUF60 IL32 DSG2 MEGF10 REG3A COBLL1 F3 EIF4H ACTR3 CCDC88A EEF2 ACTN3 TROAP FOXP1 SACK1D CADM3 PLAU NRAS SELPLG ITGB7 PRELID1 ARHGDIA CMA1 IFNL1 CD247 GLG1 CCNB2 S100A6 PIP5K1A ANOS1 PAICS AKT2 IRF4 CENPV INS CD84 IFT172 RHOQ RHOC PTK2 CEP290 HDAC6 COL1A2 IL12B DSCAM WNT5B ARHGAP5 ADAMDEC1 METAP1 CCR7 MINK1 MARK2 RIPK3 FOXP3 FBXW8 TGFB1 FSCN1 NECTIN4 MAP3K8 COL16A1 GTSE1 ADAMTS4 TRB HSPA8 ILK MT3 GJA1 EMILIN1 SPINT2 CDK6 LAMA4 GRB7 CTNND1 USP8 CCL18 RS1 BTG1 PVR CSGALNACT1 AIF1 PAK2 CD86 DSC3 CHGA CC2D1A RGCC CRNN BBS10 CBL CHRD SELE MICA CTSH NRXN1 CDON SELL DSCAML1 PODXL HPSE PCDHB11 AFDN RPS2 TOR1A KIAA0319 ADAMTS3 NRG1 HLA-DRB3 ACER2 EVI5L SH3PXD2B CEP164 CKAP5 DENND6A KLK2 PARD6B LGALS7 RSPH4A CTRB2 CDH23 ITGA1 CAPN7 WDR19 ACTN1 SLC9A1 VCAN STAB1 RANBP1 PLEK CCL11 IL1RN CILK1 CXCL12 STXBP3 UNC13A S100A14 GAK ICOS RPL14 ARC CRB3 DSPP PLG SOS1 MAPK7 LAMA3 CDH13 ERBB2 RSPH1 IFNB1 EEF1D ITGAD CXCL1 MMP10 APOB SHC1 CCL26 SYT4 UNC5A SH3GL1 MAP3K14 MMP14 NECTIN2 CAPG NEO1 ITGB8 VMP1 CNN2 CSK PTPRA MMP19 FSTL3 PEAK1 ZNF304 CCL17 KANK1 IL23R PRKX HLA-DQB1 ARF4 STX3 MFAP5 HSPA5 C1QTNF1 FAT1 CLRN1 TMEM131L HOXA7 ADIPOQ NEDD4L MMP7 CCL27 SPARC DOCK9 SCRIB CD3E CNOT12 TLL1 DNAAF19 NUAK1 DISC1 PSG2 ATXN2L EFNA5 YWHAE THBS4 SEMA5A MYH11 CSRP1 LAX1 COL4A6 CAPN2 NTN1 ANXA3 AMOT UBFD1 RIT2 JAM2 CX3CL1 CFAP20 ACTG1 KIF13B RALA S100A8 ROBO3 HHLA2 DUSP3 ITGA2 NKAP IFT20 TMEM216 ARL6 LRRC15 PLA2G10 PPP1CB CDH1 SLC7A10 SFTPD IL12RB1 ASS1 DNAI1 NTRK3 MARVELD3 CDH2 FBN1 KTN1 RPL7A ITGB5 TIMP1 AGTR1 CD151 RAC1 PRKCE ANGPT4 TMPRSS6 HCFC1 TGFB1I1 LRRN2 PDLIM5 EFHC1 SPOCK2 HSPD1 TNIP1 OLFM4 LIMS2 MMP11 RAB13 ICAM5 PIK3CD ABLIM1 TINAG MARVELD2 ISLR DEFB118 COL2A1 EIF5 EPHA1 ARAP1 SLC16A8 TMEM8B RAB11A EVL ADAM22 ZPR1 ACTN2 PLA2G7 PTPN23 NINJ1 LY9 GHRL MAPT NRDC WNT1 NGFR IL6 ACTR2 DAPK3 CLEC4A BBS5 TMEM17 CAMK1D TXNDC9 CEP43 CALCA CBLL1 GAPVD1 BIN2 CORO1C PCDHA3 ARPC5 RAPGEF6 TNC CD276 PNP ADGRG3 SCYL3 SH3GLB1 LAMA2 CCDC39 PPP3CA ADAM15 COL4A1 NRTN MSLN GREM1 STX4 IL18 FGF2 ATP6V1D BTLA FGFR1 SEMA6A NCAM1 CEP126 ITGA5 CNTN4 ZAP70 TPSAB1 DMD TNFAIP1 DDR1 NEDD9 IL21 NHERF2 FUZ NECTIN1 KIT EHD4 ANXA9 TSPAN1 PCDHB12 STK10 RPL24 MCIDAS INSR MUC16 TMEM106B TCAF2 FBLN5 GCN1 RAP1GAP PCDHB14 SNX1 TNF TBX21 SACK1H LUM PCDHGB4 BYSL MIEN1 FLNC RAB3IP MMP9 PLXNC1 MAP2 NHEJ1 CCL15 SLC7A8 NPHP1 FURIN HLA-DPB1 PCDHB6 ZYX ACVR1 ADAM10 CDH15 ANO6 CTSS SLK COL18A1 TNFRSF18 SPTAN1 ANLN HCK CLASP1 HLA-DMB NRXN3 MEGF8 MALT1 IL12A AP1AR CD80 FNBP1L CXCL10 EPHA2 EEF1G MACF1 MAP6 CDH24 XCL2 MLST8 VASP RSU1 ZC3H8 LAMA5 CHMP2B EMP3 IBSP DLG5 CTNNB1 MAD2L2 MYO1C GP6 SH3GLB2 PRPF40A POC1B TIMP2 HTRA1 ROCK2 SIX2 PCMT1 NRP2 ESAM SLC7A6 CEMIP NRCAM TYRO3 FER NODAL WNT11 KCTD13 GPLD1 PIK3CG CD226 LILRB1 F10 YES1 SBDS STXBP1 LGALS4 CDH17 PKN1 HACD1 TAOK2 LIMS1 MAPK1 CCDC28B PODXL2 HLA-DRB1 PSMB6 GLMN EMP1 BAG3 SIPA1 ASAP3 FAP CLSTN1 COL4A2 PCNT COL5A1 PICALM LAMA1 INPP5K SSX2IP SLC16A3 CCL13 XCL1 COL11A1 ERBB3 SNX5 DAB2IP SPAG9 CBFA2T2 RTN4R STK24 CCP110 SIAH2 PCDHA7 IL4 SCLT1 ELN NCAM2 TMIGD2 CCL21 TMEM67 AGRN EPHB3 SDCBP EDN2 EIF2A CREB3 BMP5 CEP20 EPB41L1 FLT4 IQGAP1 CEACAM6 DOCK7 RND1 CALR PTPRO ACHE LAMC2 PTPN6 SCYL1 CLDN3 PRDX6 PARD3 THBS3 ECT2 SPON2 CTNNA1 CORO1B RAC3 ABL2 SLC7A7 LOXL1 NPY ITM2C MYH9 LAT EXOC3 PTPRF GPM6B NLRC3 HLA-A RETREG3 CD40LG CLINT1 EPHB4 CGA GOLGA4 CCL16 FOXC1 PCDHB9 HBEGF MMP8 SERPINB3 PTK6 CD22 ITGA8 CDHR2 ARHGDIG ITGB1BP1 DUSP26 DOK2 GFUS CTSG DOCK1 GCNT2 FLOT1 SELP FGF1 SEMA4D CX3CR1 NLGN4X F2RL1 SART1 FEZ2 STK38 NCK1 YWHAB CKLF GATA1 SMAD3 SMURF2 RHOA HAPLN1 KCTD17 ARHGAP8 SSPN RACK1 AZU1 FBF1 MIF GLIPR2 TNFSF11 PF4 ANG UMOD SYT3 RANBP9 YKT6 CXCR1 ODAD2 DST NOXO1 FIBP CD33 CUZD1 PIK3CB MAP1S BMP7 EPS8L2 RASGEF1A TRIM29 PCDHB10 DNAAF2 CLEC4M FPR2 PCDHB3 SOX18 KLKB1 ROCK1 CCL1 CD44 CTNND2 IGF1R S1PR2 PMP22 CDH3 PCDHGC3 CD164 GATA3 SEMA7A CHMP5 INPPL1 TBC1D24 IL23A NOLC1 WWC1 DEPDC1B S100A9 SEMA4F CDH5 ARHGAP1 NSMF BBIP1 LIMD1 ADA DCDC2 SIGLEC1 FOXA1 MUC5AC CEACAM8 FERMT3 ITGA10 AGER TCHP PDCD10 LPAR1 CTNNA3 IGFBP7 ABI1 CTLA4 MADCAM1 CCL19 DCC CTNNA2 RIGI VCAM1 ZFPM1 COL6A2 HRG PRR5L TBC1D7 CAPNS2 TRIOBP PTPRC CSNK1D WASHC2C PCDHAC1 GPRC5A LYVE1 NUP188 TUBB2B AGGF1 CD2AP COL4A4 S100P WDR1 ARHGDIB ICAM1 CEACAM1 ANGPT2 CCL3 TGFB3 STAB2 KRT2 NHERF1 PLVAP RAB11B EFNB2 SYT1 PIP5K1C ADAM9 FXYD5 DCHS1 SLA2 PRKCD RSPH9 GLOD4 IL10 NRXN2 RAB8A EIF4G2 SPECC1L EFNA1 CAPN1 GNAS EIF3E RUVBL1 DBN1 ITGB2 PKP1 CCDC13 DNAH7 HSPG2 H1-10 MICALL1 ARF6 PRSS2 RPL34 PSTPIP1 THBD CCR3 UNC119B LYPLA2 COL4A5 BCAM MTOR RTN4 RAPGEF2 BBS1 TESC HDLBP AGT BCAN FGF10 PRLR MMP15 ITGAX USP17L2 OLR1 CD2 RPSA PCDHAC2 COMP SH3KBP1 CDC42EP2 ZMYND10 F7 GIGYF2 ROPN1B ANTXR1 STX5 IL2 WNT7A SAA1 PCDHB13 PXDN PTK2B EDN1 RPL6 ICAM3 VAPB PKN2 IZUMO1 YWHAZ CD3G OBSL1 SOX9 RARS1 HACE1 EZR CXCR3 CEACAM5 TRA CCL24 GRB14 ARL3 PPP2R1A EPS15L1 MMP3 NCOR2 ADGRG1 PCDHA8 RASAL3 CHST4

Column: mmc2.xlsx-Table_S4-Unnamed_2
Caption: Supplementary material 2
Genes (1082): PLK2 FH CPEB2 NUP88 ACSF3 POMC FGF14 PLA2G4B MEFV MEX3C NDUFA10 HIF1A COX8A CBR1 ATP6V0A1 CYP2U1 ABCC1 DLAT ADH7 AKT1 IRS2 MAP1LC3C RBM18 RAB23 HGS MMAA ACOT4 SNRPF LTC4S LRRK2 VPS28 PACS2 HAX1 TAB3 NOS1 MFN1 TMEM39B HADH WDFY3 HGF KAT2A NDNF ATG9A CS MSTN MRPS2 WBP11 BBC3 GCK PDP1 CYP4F2 CALCOCO2 SDHC PEX3 VPS33A OAS1 IFI16 UBB CHST3 SLC17A8 DECR2 SLC6A20 KRT73 CARMIL1 NDUFS7 AADAT APOA4 ARPP19 PTGR2 CDKN2A FUNDC1 FEZ1 UBE2D3 ATP6V1E1 UQCRB MT-CO1 CRNKL1 DNAAF2 SDHD MT-ND4L OBSCN NUP58 BDH2 FAAH GMIP SLC7A8 AKR1A1 ASRGL1 SDHB VPS35 IPPK CLN3 LARP1B TREM1 PRKD2 RRAGB VPS37B PGM1 PPBP ULK1 PGAM4 PDK2 VPS25 PDPR SLC1A3 EEF1A1 PPARD MTMR14 SLC38A3 PASK APOC3 ITLN1 P4HB ACBD5 CAPNS1 PRG3 ERN1 SLC1A2 CYP2C8 EGLN1 LENG9 SLC2A3 SLC5A2 TAB2 TFEB PMAIP1 UQCRQ SUV39H1 CLTCL1 TPCN2 POM121C PTGIS NKX3-1 PGM2 SNX32 KDM4A SLC43A2 C5 TP53INP1 CTNS ATP6V1G2 U2AF2 EHHADH RANBP2 INSR PRKAG3 SUV39H2 OGDH ACADL ZC3H12A TNIK NDUFS1 LARP1 GAD1 CHMP6 SLC6A5 VPS37D VPS51 DAP ELAPOR1 CHMP4C MAPKAPK2 SLC2A4 PFKFB1 UQCR11 ACADSB ETFB TOMM40 CYB561 VPS36 SLC38A1 MIF COX5B EGLN3 GAA ELOVL2 FAAH2 NDUFB10 FBXW7 ATG3 SLC7A6 BRCA1 INPP5K ANGPT4 RPTOR LIAS FGF19 NUP155 MAP1A ARNT BCL2 MT-ND5 HIPK2 VDAC1 SLC27A4 RPE ATP6V1A ATP1B1 RUBCN MSMO1 DAO PDHA1 NNT CASP3 SLC36A2 HSPA8 SLC25A1 NEFM ELOVL3 RBPJ VAMP8 FANCF SLC5A9 MMUT MT-ND6 GHRL RARRES2 NDUFB7 HACD3 ACSBG1 PRKAA1 NDUFS2 EVA1B PTGS2 CHAF1B DPEP1 NDUFA7 MDH1 NUP160 UCHL1 SLC6A19 HSF2BP RAB7A TRIM8 NUP42 DAPK2 DLST MCAT ATG10 ALKBH5 CA7 TRIM65 UQCRC1 ABL1 MLYCD ITGB4 TBC1D4 HAO2 HACD2 NIPSNAP2 ACSL6 COX15 UBA52 OPTN YIPF1 NDUFAF1 SLC7A11 PHF23 PGAM2 RPS27A ACAD11 ZNF593 GPX1 GNPDA2 AWAT1 PTGES3 GNPDA1 FEZ2 ATP6V1B1 LONP2 FANCL MYLK MLXIPL SORT1 WIPI2 C3 POM121 CYP1A2 SERPINB10 ELOVL5 GLUD1 NDUFA6 ENPP1 MET ATP6V1B2 BECN2 SUCLA2 CAPN10 DAPK1 PFKFB2 TRIM5 ACTL6A CBFA2T3 FAM13B ACAD10 MAPK8 HTRA2 TOMM22 PEX13 ARG1 NDUFC1 SLC22A3 NDUFB6 SLC27A5 IFNG SLC3A1 FADS1 SMURF1 AKR1C3 EPHX2 C1orf210 ADAMTS7 REP15 LMNA NDUFAB1 APOC2 GSTP1 SLC6A14 PGK1 TAT CYP1A1 PLOD2 ACADS RRAGD SLC7A4 CHMP4A PRKN ITPKC COX10 UQCRC2 SUCLG2 TP53INP2 SLC25A13 VPS4A MC4R ATP6V1D FCGR3B NDUFS6 RHOQ HADHB SPATA18 PCCA ATP6V0D2 SCP2 MTDH AKR1E2 SNX5 UGT1A7 TEFM HACD4 TBC1D14 PTH ETFBKMT AMACR CUL2 FGFBP1 S100A9 RAB1A RFWD3 NUP188 MT-CO2 EP300 FOXO1 AAAS BRS3 XBP1 NDUFB8 SLC6A6 SURF1 UBQLN1 HPR NDUFV3 MFN2 PIK3CB PCCB PGP VPS39 SLC7A3 MID2 RAB5A WAC ELOVL6 SLC25A10 ADAM8 GH1 HTR2B NUP210 DZANK1 NUP98 UGT1A8 NOS3 NDUFA2 NUDT19 BRAF CYP4F8 GABARAPL2 ALDOA ACOT11 FGF7 UQCR10 HILPDA DLD ZBTB17 SLC2A8 ELOVL4 BNIP3L RPL28 COX7A2L ZNF681 COX6A1 MCEE MTMR3 VHL ATP6V0A2 NUP37 ACOT1 BRAT1 PGD PLA2G4C GLUD2 SLC2A5 BCL2L1 ACAA1 SLC7A2 PKLR NDUFS4 MT-ND3 ANXA7 BECN1 NUP93 ABCD3 ITPR1 CISD2 TBXAS1 PLA2G10 SUCLG1 PNPLA8 RHEB CYP2J2 NR4A3 LRP5 TALDO1 FADS2 PPARA GSK3A ADIPOQ GATA6 MAP1LC3B CD93 SLC7A10 VTA1 CDK5 SLC2A12 DRAM2 SLC17A7 FLCN SH3GLB1 THEM4 CYCS GSTM2 LEP SLC25A11 NDUFB3 ATP13A2 PTPN11 AQP1 HK1 ATP6V1E2 EPM2A ACOX1 CHMP2B COX7C ALDOC ATP6V0E1 ATP6V0E2 SFRP4 BPGM DDAH1 ALOX12B COX5A ZKSCAN3 ACOXL LRSAM1 ATP6V0D1 PARK7 FZD5 STX12 NUP214 TWIST1 PDK3 GDPGP1 ATP6V0B LDHA SLC25A2 RPIA SIRT4 SLC27A6 SIRT2 UQCRFS1 PFKFB4 SREBF1 CREBBP ELOVL1 ATG7 RAE1 APPL1 IRS1 SLC16A10 IHO1 NDUFA3 ACO2 SNF8 TOMM5 ALDH4A1 EPAS1 PGK2 SLC2A10 NTHL1 TERT NDUFB9 ALOX5 NDUFA12 VEGFA SUPT5H FASN FAM162A PRKAG1 RORA NR2C2 RETREG1 LAMTOR5 MT-CYB OMA1 BAD MARK2 IGF1 BACH1 NPC1 LZTS1 PTGR1 SFRP1 NDUFB5 TIGAR U2AF1 ALOX15 COXFA4 SNX14 NDUFS3 ERLIN2 ACOX3 FXR2 PPP1R3B BOC RUVBL1 RAB3GAP1 GAPDHS BLOC1S1 SQSTM1 CAPS SPTLC2 WDR6 CD163L1 VPS16 TRIM21 SLC1A5 STAT2 GABARAPL1 GGT1 G6PC3 CPA3 SH3BP4 BNIP3 SNRPB2 NUP107 PLA2G15 KDR ACSL3 TRIM13 RRAGA SLC1A4 FBXL2 NDUFV1 ECI1 ZFYVE1 HIF1AN ANGPTL3 APOA5 PCK2 SLC35C1 SLCO1A2 HAPLN1 DYNLL1 USP33 ATP6V1G1 DAPK3 LACRT VPS13C CYP4V2 IST1 C9orf72 TPI1 CAPN1 SLC7A9 IDH2 KIAA1549L PDP2 TPCN1 FBP2 ENO1 CEL SLC36A1 PHYH ELOVL7 PDK1 GOLGA2 TFAP2B PFKFB3 ADIPOR1 G6PD SLC3A2 ZFP36L1 NDUFS5 MAP3K12 KAT8 VTI1A ATM HMOX1 WDR75 PTGES ALOX12 APOD MTHFD1 PKM MT-ND4 PHKG2 STOX1 NDUFA5 NDC1 SVIP GAD2 CSNK2A2 GAPDH MTHFR TYMS PIBF1 VPS4B ADRB2 SEH1L TOMM7 PIP4K2C ANXA5 MST1 PINK1 PDHX GCKR CPT1A NDUFA11 NDUFB4 ATG101 SLC25A22 ATP5F1D PEX2 SLC6A12 FGF21 TMEM59 SLC5A1 STBD1 ATP5F1C TRIM17 MBD5 TRIM22 PIK3R2 MRPS10 EDN1 SLC6A18 NME2 KCNK3 S100A8 NR1H2 PGAM1 HADHA CYP2C9 ACOT8 TBL2 SDHA MAPT MT-ND1 UBC MTHFS FADS3 HK3 GABRA5 HSP90AA1 ULK2 ALDH3A2 PNPO ACSBG2 RRAGC UBQLN4 HPGD EXOC4 ELOC GDF5 LAMTOR2 ALOXE3 REEP2 ADPGK SLC7A7 ALPK1 PPP1R3F RIMS3 MTSS1 TOMM20 FAM131B CRAT HACD1 NDUFC2 SIRT1 VPS37C SCD5 ZNF189 PPARGC1A SLC25A12 PLK3 GLS GSK3B NOS2 WDR45 TMEM203 HMGB1 PANK2 PHYHIP KRT6A PFKM PEA15 NDUFB11 SLC7A1 FANCC ETFDH SCFD1 RAB4B NDUFV2 PIKFYVE PRKAG2 GSTA1 SHMT1 SLC43A1 MAP1S NDRG1 NUP205 SNRNP70 PGLS TSG101 FABP1 AMBRA1 SCN1A LAMTOR3 RASIP1 CYP1B1 RGCC ACSL1 TMEM39A ULK3 UBE2D1 ACKR3 NRBP2 RB1CC1 P2RX7 ACOT2 AGRP EPO NDUFB2 COX6C SREBF2 PIK3C3 HSPB1 TEAD4 ATG4C SNX33 EDN2 NUP35 SLC6A1 OXSM EXOC8 ACSM1 COX7B ADHFE1 SLC6A15 HPGDS TKT ENO2 TXLNA NDUFB1 FBXO7 SLC1A1 DDAH2 PC VPS26B EIF2S1 KIF25 LSM4 GGT5 FBN1 ACTRT1 PIP4K2A PSAP IDH1 CYC1 ASB2 ABCD1 UBQLN2 ECD NDUFA9 G6PC2 STAM2 PRKAB2 CYP4F3 APOC1 KRCC1 CHMP2A PTGS1 DYNLL2 G6PC1 HYOU1 MTERF3 ATG13 OGT AKT2 CPEB1 HK2 SNRPD1 SCOC LGALS8 SPTLC1 TP53 NUP133 GBA1 PPY CYP4A11 TEX38 ATP6V1C2 ATG9B COA6 GOT1 UQCRH CPT1B VPS26A CD74 RBIS DNM1L SNRPB TLK2 SLC25A17 COX4I1 PLA2G4A STX17 CTSA UGT1A9 LPL SLC38A2 NRBF2 MDH2 PRKAB1 ATG16L1 KCNQ1 ELOB CHMP4B ATG5 NDUFS8 SDHAF2 ACOT7 HACL1 TOMM6 OPRD1 SLC2A9 UVRAG NR1H3 OCA2 LAMTOR1 ATP6V0C GLUL MTOR MT-ND2 RAB1B PRKG1 C1QTNF3 CITED2 CHCHD10 FBP1 D2HGDH SLC25A19 COX6B1 IDH3B VPS13A NDUFA8 P2RX5 DPF3 ATG14 RBP4 PLEKHF1 DRAM1 GPI ALDOB SELENOS GFAP SNX6 POLR3A L2HGDH ATG4B ENO3 TBC1D5 TPR CALCB ZCCHC17 HNF1A SLC35B3 NCOR1 DECR1 STK32A EMC6 FIS1 ATG12 SHMT2 ACADM PDHB NUP50 SCD CLDN7 MDM2 INS MT-CO3 HSD17B4 CLVS1 SLC1A6 MAP2K1 CSPG5 SLC6A11 NUP54 PDK4 ETFA STAM PID1 NUP85 SLC7A5 GPX4 QSOX1 ACSL4 PI4K2A CROT ALOX5AP MYOM1 USP10 LAMP2 VPS37A SGPL1 SLC6A9 NBR1 MT3 RNF152 ERLIN1 ACADVL SLC2A1 PLA2G1B PAFAH1B2 PIK3CA DAGLA HDAC6 LAMTOR4 SLC25A15 MLST8 LMCD1 NDUFA13 PCK1 ATP6V1C1 SLC27A2 ECHS1 SLC38A5 LTA4H TOMM70 DCXR SLC37A4 RBX1 PRODH NUP153 MYH11 SNCA IDH3A AKR1C2 GCDH ZDHHC8 DAGLB SLC17A6 EXOC1 PTGDS DYRK2 HIF3A NUP43 MECR NEDD4 CA9 DEGS1 UQCC3 TKTL1 H3C1 FMN2 NUP62 EGLN2 DERA USP13 CTSK SUPT3H MVB12A LIPC GPT2 DKKL1 KCNJ11 HP1BP3 GOT2 SLC38A4 LEPR TECR MAP1LC3A ALOX15B NR1D1 ACIN1 SLC6A7 HCAR1 USP36 USP30 ABL2 GABARAP ASL TYSND1 EXOC7 DCN MGST2 TECPR1 ATP5IF1 ABCD2 CDK5R1 SLC66A1 PIK3R4 SLC2A2 TBC1D25 PRKAA2 SORD SESN2 RAB3GAP2 HECTD4 LAMP3 SLC6A13 SLC36A4 RALB PTPN22 UBE2D2 PFKL SNTG1 NPEPPS HAO1 STOM MDM4 STK11 EEF1A2 ECI2 WIPI1 SLC17A9 SLC2A6 ALB ACAA2 ACOX2 SNAP29 ATP6V1H CHMP3 CYP2C19 GALM NDUFA1 PFKP KRT15 ACSL5 PIP4K2B SLC1A7 IDH3G

Column: mmc2.xlsx-Table_S4-Unnamed_3
Caption: Supplementary material 2
Genes (160): VASH1 NHP2 POLE2 KAT6A SMG5 PRKDC XRCC6 AURKB POT1 APEX1 HDAC8 SRF POLA1 SRC PINX1 CCT3 TERT RFC4 CCT4 MAPK15 DKC1 NAT10 DOT1L RAD50 WRN RFC2 MCRS1 STN1 TP53 CCT8 LMNA LIG1 TERF2 NOP10 PDCD4 DHX36 SMG6 XRCC5 NEK2 SMC6 RFC3 CTC1 PRIM1 WNT16 POLD1 TCP1 TP63 WRAP53 PML NPM1 MYC CCT2 POLE RPA2 PRKCQ FEN1 YPEL3 RFC5 CDKN1A POLD3 HNRNPC SIRT1 H3-3A PCNA RSL1D1 CDK6 NEK7 CHEK2 PRIM2 CCT7 SERPINE1 TNKS PLA2R1 POLD2 PTGES3 CALR MAGEA2 ROMO1 ERCC1 RTEL1 USP7 TERF1 TEP1 DNA2 SMG1 ENG HMBOX1 PNPT1 NEK4 MME NSMCE2 FOXM1 ACD HMGA1 OPA1 TWIST1 PKIB MAPKAPK5 TFIP11 ING2 TEN1 MRE11 MORC3 NEK6 ZKSCAN3 POLD4 GAR1 ATR DCLRE1B WNT1 PIF1 MAPK14 SP100 PARP3 MAPK1 TINF2 HNRNPU HMGA2 HNRNPA1 RAD51D FBXO4 GNL3 CNOT12 MAP2K7 H3-4 GNL3L NBN MAPK3 HRAS ATM RFC1 TERF2IP CCT6A MAP2K1 ERCC4 SMC5 CDKN2A RPA3 H4C1 PRKCD MAP3K4 EZH2 SOD1 PNKP NABP2 NUAK1 CCT5 TBX3 POLA2 TNKS2 CHEK1 UPF1 RPA1 ULK3 H3C1 TBX2 MIF EEF1E1 LIMS1 XRCC3

Column: mmc2.xlsx-Table_S4-Unnamed_4
Caption: Supplementary material 2
Genes (241): PKD1 GSDME DCC CEBPA PLAGL1 TSG101 RNF111 ADGRB1 SFRP1 CCN6 ATM STAT5A LITAF CCAR2 CUL3 LZTS2 PYCARD EPHB2 PTPRG MLH1 BICRA RBL1 NDRG2 PLCD1 LIN9 TUSC2 SRPX NF1 BIK MCC DENND2B BARD1 CDK2AP2 WT1 AXIN2 TXNIP GADD45GIP1 CABLES2 BMPR2 SMAD4 RHOB VHL DAB2 MEN1 RARB PPP1R1B CDC73 IER3 CADM1 STK11 BCL10 ST7 CXXC5 PHF6 PHACTR4 RBL2 IGFBP4 WWOX PPP2CA SIN3A ARL11 PPP2R1B BTG4 DEUP1 RB1 RBM5 CHD5 PBRM1 HIC1 CTCF CIC NUPR1 PLK2 PROX1 CDH1 SOCS1 TP53 EGR1 IRF1 VWA5A CSMD1 NKX3-1 SMAD2 NOP53 SUSD2 PPP3CC CASP5 EXT2 CADM4 PTPRK PTPN3 TSC1 TRIM13 IKZF1 TP73 YPEL3 FAS DAPK3 ZFP36L2 GAS1 SMARCA4 NPRL2 PDS5B CDKN1B TUSC3 HTATIP2 PAX5 PTCH1 TP53INP1 E2F1 CCNDBP1 BAX ING2 RTN4 PTPN12 SERPINB5 CDKN2A NDRG1 UCHL1 KLF6 SFRP5 FOXO1 LATS2 MYBBP1A RBBP8 CDKN2B CREBBP ARID1A ALOX15B PALB2 LATS1 VPS53 BRCA2 CBX5 PTPN13 CDK11B ASXL1 HACE1 BRMS1 CUL2 DLG1 CDK2AP1 FYRD1 AXIN1 PTPN11 ING1 FLCN CASP8 PTEN ING3 CUL5 SUZ12 HINT1 KDM6A TCF7L2 ESRP1 KLK10 CYLD BRD7 DAB2IP MTUS1 MSH2 CAVIN3 TGFBI BNIP3L IRF4 RUNX3 CDKN2C PRDM1 CUX1 HPGD RPRM DNAJC11 ADGRB3 RPS6KA2 FANCG CHEK1 APC2 TET2 APC SETD2 DIRAS3 TGFB1 SLIT2 EXT1 PDCD4 RHOBTB2 BLM CHEK2 DLEC1 ING4 PTPRD NF2 NBL1 SMARCB1 ASS1 RAD51C PML SIK1 PPARA RBMX TNFAIP3 CUL1 BRCA1 BAP1 ADGRB2 PRDM4 TGFBR3 RBM6 CAV2 CDKN2D PRKAR1A AIM2 PER1 FHIT LIMD1 DKK3 FBXW7 CTNNBIP1 TGFBR2 ST14 CHUK RASSF1 TCF4 ERRFI1 TSC2 CDKN1A ARID2 MAP2K4 BMF BTG2 BIN1 CHMP1A GPRC5A CASP3 DLC1 TP63 IGFBP7 SMAD3 CDKN1C WNT5A
